Source: Rummagene, which extracts columns of genes from supplementary tables. Genes are given as human symbols even where the study used another organism, and not in the table's order.

Genes (217): CCNB1, CAVIN2, KIFC1, SERBP1, OMA1, UACA, SGO2, KBTBD6, KDM4C, EXOSC3, ADH1C, FBXO40, DLC1, MBD5, REM1, PHF6, ADAMTS8, OAS3, PSME4, PHAX, BOD1L1, ATG2B, ATPAF1, MINDY2, OTUD4, KLF17, SACK1A, HFM1, NOTCH1, COL4A2, SMYD4, RPS6KA5, HGF, CHRDL1, KCNA5, DYSF, ENOSF1, ACTR2, EIF3M, ZNF622, LRP4, SKIC3, BMPER, N4BP2L2, TRIM9, OPHN1, ETV6, SPATA6L, MYLK, MMP11, LRP10, SCNN1G, ACOXL, MPRIP, UNC119B, SCN4B, SOX8, ZCRB1, EXPH5, MAD2L1, DENND1A, KRT6A, CAMTA1, SLC30A7, KRABD4, SEPTIN8, MOSPD1, BRAF, H1-4, GUCY1A2, FAT4, FRAS1, KANSL1L, CENPF, SPEN, WDR17, GPX8, OTUD7A, CRIM1, PREX2, CEP104, MKRN1, THBD, CPA3, TRIP11, METTL14, ARHGAP25, PHKB, SYNE3, STX17, DLX5, ILF3, ARHGEF28, PTCH1, GATAD2B, VPS53, ZNF562, YTHDC2, PRSS12, ARHGEF40, CSGALNACT2, BCOR, RASL12, ECE1, QPCT, GPR87, TNFSF15, DCAF4, ZNF441, MRPS16, COQ5, CTSG, TRPM3, ZNF536, MYO9A, SLTM, ZMYM5, PHACTR2, ADAMTS12, CCDC121, FREM2, ANKS1A, PSMD14, ADI1, NBPF1, BRIP1, RAD50, IRGC, KIF13A, SETBP1, NRAS, TARDBP, BMAL2, MKLN1, H1-3, NR2F1, MIA3, HNRNPU, SRPK2, KMT5B, ING3, MAP9, PDZD2, ZNF462, RAB3IP, STAM2, AKAP10, UTP6, PABPC5, RFTN2, MRPL58, NAA15, IL6R, DPY19L2, BRWD1, FHOD1, PCF11, RIOK2, SAFB2, ARID1A, RPLP1, TCEA3, MXRA5, PIKFYVE, MCM2, CNST, C7, KRT16, ELAVL1, SENP6, PADI2, PARN, WFIKKN2, ZNF333, KLHDC7B, SHROOM4, PHLDB2, SNX13, GTF2E1, CDC42BPA, SYNE1, TCP11L2, MDN1, CCR1, BRINP2, PLK1, ENGASE, TRAK2, ASPM, CECR2, ACAP2, ITPKB, HCFC2, SARM1, LRRIQ3, TIMELESS, GJB5, CDKL5, KIF4A, ABCA12, VASH2, DDX24, ATP6V0A2, GPR6, CLK4, COL6A6, NPR1, SENP5, ANK3, RHOA, ACTR3, FYB2, NCOA3, TCF21, DIDO1, DSG2, ITSN1
Column: Data_Sheet_2.xlsx-Sheet1-Supplementary_Table_S2_m6A_methylation_regulators_and_m6A-related_genes_set_of_univariate_cox_regression_analysis_in_the_GSE31210_dataset_P_0_01_AUC_0_6_n_226
Caption: selected, and the screening criteria were P < 0.01 and AUC > 0.6 in **Supplementary Table 2**  m6A methylation regulators and m6A-related genes set of univariate cox regression analysis in the GSE31210 dataset (P < 0.01, AUC > 0.6, n = 226)  Click here for additional data file

Genes (21): METTL3, YTHDF2, ELAVL1, FMR1, YTHDC1, METTL14, LRPPRC, ALKBH5, FTO, RBM15B, WTAP, RBM15, IGF2BP1, HNRNPA2B1, YTHDC2, YTHDF3, VIRMA, HNRNPC, CBLL1, YTHDF1, ZC3H13
Column: Data_Sheet_1.xlsx-Sheet1-Supplementary_Table_S1_The_list_of_the_21_m6A_RNA_methylation_regulative_factors_from_publications; Data_Sheet_1.xlsx-Sheet1-Unnamed_2
Caption: We collected 21 m6A methylated genes through literature investigation (**Supplementary Table 1**)  The list of the 21 m6A RNA methylation regulators from publications  Click here for additional data file

Paper: PMC8226131
